Paper: PMC11983408
Source: Rummagene, which extracts columns of genes from supplementary tables. Genes are given as human symbols even where the study used another organism, and not in the table's order.

Column: fphar-16-1464525.nxml-TABLE_1-Gene
Genes (6): CCL2, CXCL8, GAPDH, H3C1, HAVCR1, IL1B
